Paper: PMC7672917
Source: Rummagene, which extracts columns of genes from supplementary tables. Genes are given as human symbols even where the study used another organism, and not in the table's order.

Column: 40104_2020_513_MOESM2_ESM.docx-0-Gene
Caption: acid binding protein 4 (FABP4) mRNA relative expression, where FA supplementation (FS and FS-MS; 15.**2**)  Additional file 2: Supplementary Table 2. Effects of supplementation with omega-3 PUFA and Met on cotyledon mRNA expression
Genes (25): FADS1, ALOX5, FFAR4, IL1B, DGAT1, DNMT3A, FADS2, AHCY, PPARA, DNMT1, PTGS2, IL6, FASN, SCD, ALOX15, PPARG, ELOVL2, MAT1A, TRDMT1, PPARD, DNMT3B, SLC27A1, FABP4, FFAR1, ALOX15B
